Paper: PMC8716551
Source: Rummagene, which extracts columns of genes from supplementary tables. Genes are given as human symbols even where the study used another organism, and not in the table's order.

Column: Table_1.XLSX-P_vs_C显著性差异分析-Gene
Caption: Click here for additional data file
Genes (1098): A1BG, A2M, AARS1, AASDHPPT, ABCB1, ACACB, ACE, ACLY, ACO1, ACP1, ACP2, ACP3, ACTA1, ACTG1, ACTN1, ACTN4, ACTR1A, ACTR2, ACTR3, ACVR1B, ACY1, ACY3, ADAM10, ADH1C, ADH5, ADH6, ADSL, AFM, AGL, AGRN, AHCYL1, AHNAK, AHSA1, AHSG, AIF1L, AIFM1, AK1, AKR1A1, AKR1B1, AKR1C3, AKR7A2, ALDH1A1, ALDH3B1, ALDH8A1, ALDH9A1, ALDOA, ALDOB, ALYREF, AMBP, AMN, ANGPTL2, ANO6, ANXA1, ANXA11, ANXA2, ANXA3, ANXA4, ANXA5, ANXA6, AP2B1, APCS, APEH, APMAP, APOA1, APOA2, APOA4, APOC1, APOC3, APOD, APOE, APP, APRT, AQP7, ARF1, ARF4, ARF5, ARG1, ARHGAP1, ARHGDIA, ARHGEF10L, ARL3, ARL6, ARMC9, ARPC1A, ARPC2, ARPC3, ARPC4, ARPC5, ARRB1, ARRDC1, ARSF, ASAH1, ASPDH, ASS1, ATIC, ATP12A, ATP1A1, ATP5F1A, ATP5F1B, ATP6AP2, ATP6V0A4, ATP6V1A, ATP6V1B1, ATP6V1C1, ATP6V1D, ATP6V1E1, ATP6V1F, ATP6V1G1, ATPAF1, AXL, B2M, B4GALT1, BAIAP2, BAIAP2L1, BANF1, BASP1, BCAM, BCAS1, BDH2, BHMT, BHMT2, BLMH, BLVRB, BPNT1, BRK1, BROX, BST1, BST2, BTD, BZW1, C11orf52, C1RL, C1S, C1orf116, C3, C4A, C4B, C5, C6, C7, C8B, C8G, C9, CA12, CA2, CA4, CAB39, CAB39L, CACNA2D1, CADM4, CALB1, CALM3, CALML3, CALML5, CANX, CAP1, CAPG, CAPN1, CAPN5, CAPNS1, CAPS, CAPZA1, CARHSP1, CASP14, CBR3, CC2D1A, CCM2, CCT2, CCT3, CCT5, CD151, CD248, CD2AP, CD300LG, CD44, CD46, CD55, CD63, CD81, CD84, CDC42, CDH1, CDH13, CDH15, CDHR2, CEACAM1, CEACAM5, CEP104, CFHR1, CFI, CFL1, CFL2, CHMP1A, CHMP2A, CHMP2B, CHMP3, CHMP4A, CHMP4B, CHMP4C, CHMP5, CHMP6, CILP2, CISD2, CKB, CLEC14A, CLIC1, CLIC3, CLIC4, CLIC5, CLTA, CLTC, CLTRN, CLU, CMBL, CMPK1, CNDP2, CNN3, CNP, CNTFR, CNTN1, CNTNAP5, COL18A1, COL1A1, COL1A2, COL4A2, COL6A1, COPA, COPB1, COPB2, COPS2, CORO1B, CP, CPM, CPN2, CPNE3, CPNE8, CPQ, CPVL, CPZ, CR1, CRABP2, CRB2, CRB3, CRIM1, CRIP2, CRK, CRKL, CRYAB, CRYL1, CRYM, CRYZ, CS, CSNK1G2, CSNK2B, CSPG4, CSPP1, CST3, CSTA, CSTB, CTDSP1, CTDSPL, CTH, CTSD, CTSH, CTTN, CUBN, CUTA, CXCL12, CYB5R3, CYBRD1, CYCS, CYFIP1, CYS1, CYSRT1, CYSTM1, DAG1, DBI, DBNL, DCHS1, DCPH1, DCTN1, DCXR, DDAH1, DDAH2, DDB1, DDR1, DDT, DDX19A, DDX3X, DEFA3, DEFB1, DHX9, DIAPH1, DNAJA1, DNAJA2, DNAJC5, DNASE1, DNM2, DNPH1, DPEP1, DPP4, DPP7, DPYS, DPYSL2, DRC9, DSC1, DSG1, DSP, DSTN, DUT, DYNC1H1, DYNC1LI2, DYNLL1, DYRK2, ECHDC1, ECHS1, EEF1A1, EEF1B2, EEF1D, EEF1G, EFEMP2, EFHD1, EGF, EHD1, EIF1, EIF2S1, EIF2S3, EIF3A, EIF3B, EIF3C, EIF3E, EIF3I, EIF3M, EIF4A2, EIF4G1, EIF4H, EIF5A, EIF6, ELOC, ENDOD1, ENG, ENO1, ENPP3, ENPP6, EPCAM, EPHB4, EPHB6, EPHX1, EPHX2, EPPK1, EPRS1, EPS8, EPS8L1, EPS8L2, ESD, ETF1, EVPL, EZR, F11, F11R, F2, FABP1, FABP3, FABP5, FAM151A, FASN, FAT4, FBLN5, FBLN7, FBP1, FCGR3A, FERMT2, FERRY3, FGA, FGB, FGGY, FGL2, FH, FHL1, FKBP1A, FKBP4, FLNA, FLNB, FLOT1, FLOT2, FN3KRP, FREM2, FTCD, FTH1, FTL, G6PD, GAA, GALK1, GAMT, GAPDH, GART, GAS6, GBA1, GBE1, GC, GCA, GCN1, GDA, GDI1, GDI2, GGACT, GGCT, GGT6, GIPC2, GK, GLG1, GLO1, GLRX, GLTP, GM2A, GNA13, GNAI1, GNAI2, GNAI3, GNAQ, GNAS, GNB2, GNG12, GNG5, GNG7, GNPDA1, GPC3, GPC4, GPD1, GPD1L, GPM6A, GPRC5C, GPRIN2, GPS1, GPT, GPX1, GPX3, GPX4, GSK3B, GSPT2, GSS, GSTM2, GSTM3, GSTO1, GSTP1, GSTT1, H1-3, H2AC12, H2BC11, H3-7, H3C15, H4C8, HAAO, HAGH, HBA2, HBB, HDHD2, HEBP1, HEBP2, HEXB, HGD, HINT1, HLA-A, HLA-B, HLA-C, HMBS, HMCN1, HNMT, HNRNPA0, HNRNPA1, HNRNPA2B1, HNRNPA3, HNRNPD, HNRNPH1, HNRNPK, HNRNPL, HNRNPM, HP, HPCAL1, HPD, HPGD, HPRT1, HPX, HRAS, HSP90AA1, HSP90AB1, HSPA1A, HSPA2, HSPA4, HSPA5, HSPA8, HSPB1, HSPD1, HSPG2, HSPH1, HTRA1, HYAL1, IARS1, ICAM1, IDH1, IFI30, IGFALS, IGFBP2, IGFBP3, IGFBP7, IGK, IGL, IGSF8, ILF2, IMPA2, IMPDH2, IPO5, IPO7, IQGAP2, ISLR, IST1, ITGAV, ITGB1, ITIH2, ITLN1, ITM2C, JCHAIN, JUP, KCNN3, KHK, KIF12, KIF3A, KIF3B, KIF5B, KIFAP3, KIRREL1, KL, KPLCE, KPRP, KRT1, KRT2, KRT6B, LAMTOR1, LAMTOR5, LANCL1, LAP3, LASP1, LBP, LDHA, LDHB, LGALS3BP, LGALS7, LMBRD1, LMNB1, LORICRIN, LRP2, LRRC57, LRRK2, LTF, LY6D, LYPLA1, LYPLA2, LYZ, MAL2, MAN1A1, MAN2A1, MAP2K2, MAP4, MAPK1, MAPK15, MAPK1IP1L, MARCKS, MASP2, MAT2A, MATR3, MDH1, MDH2, MEGF8, MELTF, MFAP4, MGAM, MGAT5, MIF, MIOX, MITD1, MME, MOB1A, MPI, MSN, MSRA, MTCH2, MTHFD1, MUC1, MVP, MXRA5, MXRA8, MYH10, MYH9, MYL6, MYO1B, MYO1C, MYO1D, MYO6, MYO7B, MYOF, NACA, NAMPT, NANS, NAP1L1, NAPA, NAPG, NAPRT, NAPSA, NARS1, NASP, NCCRP1, NCKAP1, NCSTN, NECTIN1, NECTIN4, NEDD4L, NEDD8, NEU1, NHERF1, NHERF2, NIBAN2, NIT2, NME1-NME2, NPEPPS, NPHS1, NPHS2, NPM1, NPR3, NQO1, NQO2, NSF, NT5C, NUCLEOLIN, NUDT5, NUTF2, OLA1, OLFM4, OPLAH, ORM1, ORM2, OTUB1, OXSR1, P2RX4, P4HB, PABPC1, PACSIN2, PACSIN3, PAFAH1B1, PAFAH1B2, PAFAH1B3, PAH, PAICS, PALM, PALS1, PAM, PARD6B, PARK7, PATJ, PBLD, PCBD1, PCBP1, PCDHGC3, PCK1, PCOLCE, PDCD10, PDCD6IP, PDE4DIP, PDXK, PDZK1, PDZK1IP1, PEA15, PEBP1, PEF1, PEPD, PFKL, PFKM, PFKP, PFN1, PFN2, PGAM1, PGD, PGK1, PGLS, PGLYRP1, PGLYRP2, PGM2, PGM3, PHGDH, PHPT1, PIGR, PIP, PITPNA, PITPNB, PKD1, PKD2, PKM, PKN2, PLA2R1, PLCG2, PLEKHB2, PLG, PLPP1, PLS1, PLSCR1, PLXNB2, PNP, PNPO, POF1B, PON1, POTEE, PPA1, PPIA, PPIB, PPL, PPP1CA, PPP1CB, PPP1R7, PPP2CA, PPT1, PRCP, PRDX2, PRDX3, PRDX4, PRDX5, PRDX6, PRG2, PRKAB1, PRKAR2A, PRKCI, PRKCSH, PRKCZ, PRKDC, PRMT5, PROCR, PROZ, PRSS8, PSAT1, PSMA1, PSMA3, PSMA4, PSMA7, PSMB3, PSMB5, PSMB6, PSMC1, PSMC3, PSMC4, PSMC6, PSMD10, PSMD11, PSMD12, PSMD2, PSMD6, PSME2, PTBP1, PTER, PTGDS, PTGES3, PTGR1, PTMA, PTPA, PTPN13, PTPN23, PTPRJ, PTPRS, PTTG1IP, PVALB, PYGB, PYGL, QPCT, QPRT, QSOX1, RAB10, RAB11B, RAB11FIP1, RAB12, RAB14, RAB17, RAB1A, RAB1B, RAB21, RAB22A, RAB25, RAB29, RAB2A, RAB35, RAB43, RAB5A, RAB5B, RAB5C, RAB7A, RAB8A, RAB8B, RAC1, RAF1, RALA, RALB, RAN, RANBP1, RAP1A, RAP1B, RARRES2, RARS1, RB1CC1, RBBP7, RBMX, RBP4, RBP5, RDX, RENBP, RETN, RHOA, RHOB, RHOC, RHOF, RHOG, RIDA, RILPL2, RNASE2, RNPEP, ROBO4, RPL10A, RPL11, RPL12, RPL14, RPL17, RPL4, RPL6, RPL7, RPL7A, RPLP1, RPLP2, RPS10, RPS11, RPS12, RPS13, RPS15A, RPS16, RPS18, RPS2, RPS20, RPS25, RPS26, RPS27, RPS3, RPS3A, RPS4X, RPS5, RPS6, RPS6KA1, RPS7, RPS8, RPS9, RPSA, RRAS, RRAS2, RTCB, RTN4RL2, RUVBL1, RUVBL2, S100A10, S100A11, S100A13, S100A14, S100A16, S100A4, S100A6, S100A7, S100A8, S100P, SAMM50, SAR1A, SBSN, SCARB2, SCIN, SCPEP1, SDC2, SDC4, SDCBP, SDCBP2, SDF4, SDSL, SEC61A1, SECTM1, SELENBP1, SEMA5A, SEPTIN11, SEPTIN2, SERINC1, SERPINA1, SERPINA3, SERPINA5, SERPINB12, SERPINB3, SERPINB6, SERPINC1, SERPIND1, SERPINF2, SERPING1, SERPINI1, SFN, SFPQ, SH2D4A, SH3BGRL, SH3BGRL3, SHMT1, SIAE, SIRPB1, SKP1, SLC12A1, SLC12A3, SLC13A3, SLC17A3, SLC1A5, SLC22A13, SLC22A2, SLC22A4, SLC23A1, SLC25A3, SLC25A5, SLC34A1, SLC34A3, SLC35F6, SLC36A2, SLC44A2, SLC47A1, SLC4A4, SLC5A1, SLC5A10, SLC5A12, SLC5A2, SLC5A9, SLC6A19, SLCO4C1, SLK, SLPI, SLURP2, SMAD1, SMC4, SMIM22, SMIM24, SMIM5, SMO, SNAP23, SNCG, SNF8, SNRPD1, SNRPD3, SNRPN, SNU13, SNX18, SOD1, SORD, SPAG9, SPART, SPAST, SPINT1, SPINT2, SPPL2A, SPR, SPRR1B, SPRR3, SPTBN1, SPTBN2, SQSTM1, SRC, SRI, SRSF6, ST3GAL1, ST3GAL6, STAT1, STIP1, STK24, STMN1, STOM, STRAP, STX3, STX7, SUCLG2, SUCNR1, SULF2, SULT1C2, SUMO2, SUSD2, SYNCRIP, SYNPO2, SYPL1, TACSTD2, TAGLN2, TAOK1, TBC1D10A, TBCA, TBCB, TCP1, TF, TFG, TGFBR3, TGM3, TIMP2, TINAGL1, TJP2, TKT, TLN1, TM7SF3, TMBIM1, TMEM106B, TMEM192, TMEM200B, TMPRSS2, TMSB10, TMT1A, TNC, TNXB, TOGARAM1, TOLLIP, TOM1, TOM1L1, TOM1L2, TPD52L2, TPI1, TPM4, TPMT, TREH, TRIM47, TRIP10, TRPV6, TSG101, TSN, TSPAN1, TSPAN6, TSTD1, TTC38, TTR, TTYH3, TUBA4A, TUBB, TUBB4B, TUBB8, TUFM, TWF2, TXN, TXNRD1, U2AF2, UBA1, UBE2M, UBE2N, UBE2V1, UBL3, UBTD1, UBTD2, UBXN6, UCHL1, UEVLD, UGDH, ULK3, UMAD1, UMOD, UPK1A, UPK2, UPK3A, USP14, UTP4, VAMP2, VASN, VAT1, VDAC2, VDAC3, VMO1, VNN1, VPS25, VPS28, VPS35, VPS36, VPS37B, VPS37D, VPS4A, VPS4B, VTA1, VTCN1, VTN, WARS1, WASL, WDR1, WDR77, WHAMM, XPNPEP1, XPNPEP2, XPO1, XRCC5, YARS1, YWHAB, YWHAG, YWHAH, YWHAQ, YWHAZ, ZDHHC1, ZFYVE19, ZG16B

Column: Table_1.XLSX-P_vs_C有无差异分析-Gene
Caption: Click here for additional data file
Genes (271): AAMP, ABCB6, ACBD3, ACMSD, ADAR, AGK, AK2, AK4, ALDH18A1, ALDH1L1, API5, ARHGAP29, ARPC1B, ATP1B3, ATP5MF-PTCD1, ATP5MK, ATP5PB, ATP5PD, ATP8B1, ATXN10, B3GNT8, BPGM, BRI3, BRIX1, BST1, BTF3, BTF3L4, BUB3, C2, CAMK2D, CBX3, CBX5, CCDC47, CCN5, CD27, CD300A, CDC42BPB, CDH2, CDK1, CDKN2A, CEMIP2, CERS2, CHORDC1, CIRBP, CNBP, COL2A1, COL5A3, COX5A, CPPED1, CPSF6, CSTF2, DCTPP1, DDX17, DDX21, DDX39A, DDX46, DEK, DIABLO, DNAJC8, DNASE1L1, DTYMK, EIF3J, EIF4A3, EMD, ENOSF1, ENTPD3, ERH, ERP29, ETFB, EWSR1, FAF2, FBL, FBLN2, FEN1, FUCA2, G3BP1, GALK2, GCHFR, GCLC, GCLM, GFPT1, GFUS, GLIPR2, GMFB, GOLM1, GP6, GTF2I, GUCA2A, H1-0, H2AZ2, HACD3, HADH, HADHB, HAT1, HAVCR2, HBA1, HBA2, HBB, HCFC1, HDAC1, HDGFL2, HDHD5, HECTD4, HEG1, HK3, HLA-A, HLA-B, HLA-DRB1, HMGB1, HMGB3, HNRNPAB, HNRNPR, HSD17B10, HUWE1, IDH3B, IFT74, IGF2BP1, IGFBP6, IL1RN, IMMT, ING5, IPO4, IPO9, ITIH3, JPT1, KHDRBS1, KHSRP, KPNA2, KTN1, LAIR1, LBR, LGALS2, LGALS9C, LGI2, LPA, LSM3, LSM8, LUC7L2, MACROH2A2, MAGOH, MB, MCM4, MCM6, MCM7, MGAM, MGST1, MYO1C, NAA15, NCAPD2, NDUFA8, NDUFAB1, NEGR1, NINL, NOP58, NPC1, NPTXR, NSDHL, NUDT21, NUMA1, NUP155, NUP62, OSCAR, PABPN1, PCYT2, PDE12, PDHA1, PGRMC1, PHACTR4, PHYHD1, PLOD3, POR, PPCS, PPIAL4F, PREP, PRPF19, PRPF8, PRPSAP2, PRSS1, PSMB8, PSMD4, PSME3, PSPC1, PUF60, QKI, RCC2, RELT, RIPOR1, RNASE1, RNASE7, RPA1, RPA3, RPL10, RPL18, RPL22, RPL23A, RPL26, RPL32, RPL35, RPL36, RPL8, RPS17, RPS28, RRBP1, SEC22B, SERINC2, SERPINH1, SF1, SGSH, SLC25A11, SLC25A6, SLC39A14, SLC44A1, SLC6A20, SLC7A5, SLURP1, SMARCC1, SMC1A, SMC2, SMU1, SNRNP200, SNRPB2, SNRPD2, SNRPE, SNRPF, SPP1, SRP9, SRRT, SRSF2, SRSF3, SRSF7, SRSF9, SSB, SSBP1, SSRP1, STMN2, STOML2, STUB1, SULT1A1, SUMO1, SUPT16H, TARDBP, TFF2, TFF3, TGFBR1, TIMM13, TIMM8A, TIMM8B, TMPO, TMX1, TNFRSF14, TOP1, TOP2A, TOP2B, TRAP1, TRIM28, TRIM4, TRIOBP, TUBB3, TWSG1, U2AF1, UACA, UBE2K, UCK2, UQCRC1, UQCRC2, UQCRH, UROD, USP39, USP9Y, WDR43, WDR91
